Source: Rummagene, which extracts columns of genes from supplementary tables. Genes are given as human symbols even where the study used another organism, and not in the table's order.

Genes (45): ATRX, PAX5, TET1, KIT, CTNNB1, CBL, CSF1R, MYC, FLT3, PIK3R1, BCOR, NSD2, IL7R, ASXL1, MSH3, ACVR2A, NF1, UBA2, TET2, PDGFRA, EP300, ACIN1, UBR5, MED12, XPO1, FGFR1, PHIP, SMAD2, TP53, GATA2, SMARCA4, IKZF1, NCOR1, FBXW7, UBTF, KMT2A, SETD2, EGFR, USP6, KIF14, MGA, PTEN, NOTCH1, SRCAP, CEBPA
Column: mmc6.xlsx-Table_S5B_ITDs-Gene

Paper: PMC12859485
